Paper: PMC4151374
Source: Rummagene, which extracts columns of genes from supplementary tables. Genes are given as human symbols even where the study used another organism, and not in the table's order.

Column: 1755-8794-7-52.nxml--Unnamed_2
Caption: Two types of variant filtering strategies were used (see Methods). Validation studies revealed that **1**  The information of the 24 sites that were directly sequenced and the genotypes of analysed individualsPosition27,268,000HIVEP3VPS54ECEL1SLC12A8KLKB1ANKHD1-EIF4EBP3SYTL3MYOM2FAM154AKIAA1217FIBINLDLRAD3NRXN2PROSER1KARSC17orf82LAMA3MPND45,219,336MADCAM1VRK3C/T52,096,053
Genes (19): VPS54, SAXO1, LAMA3, NRXN2, KARS1, SYTL3, HIVEP3, SLC12A8, PROSER1, FIBIN, LDLRAD3, MADCAM1, MYOM2, VRK3, KLKB1, KIAA1217, ECEL1, ANKHD1-EIF4EBP3, MPND
